Paper: PMC10314213
Source: Rummagene, which extracts columns of genes from supplementary tables. Genes are given as human symbols even where the study used another organism, and not in the table's order.

Column: main.pdf-0-NO
Genes (16): BBS9 C12orf57 C2 C3 C4A C5 C6 C7 C9 CKLF CNOT11 NUCLEOLIN POLR3E POLR3F POLR3G SUPT20H

Column: main.nxml--NO
Caption: (Fig. 1). Meanwhile, the ROAVs of characteristic volatile compounds were calculated, as presented in **Table 1**  Aroma-active compounds identified by rOAVs in sweet corn after different thermal treatmentsC1C2C3C4C5C6C7C8C9C10C12C13C16C17C18C20C23C24C26C27C30C31C32C34C36C37C38C40
Genes (15): BBS9 C12orf57 C3 C4A C5 C6 C7 C9 CKLF CNOT11 NUCLEOLIN POLR3E POLR3F POLR3G SUPT20H
